Source: Rummagene, which extracts columns of genes from supplementary tables. Genes are given as human symbols even where the study used another organism, and not in the table's order.

Genes (10): F10 ATP5PF F8 F3 F2 F12 F5 F9 F7 F11
Column: dddt-19-2551.nxml-Table_2-Formulations; dddt-19-2551.nxml-Table_3-

Paper: PMC11975010
